Source: Rummagene, which extracts columns of genes from supplementary tables. Genes are given as human symbols even where the study used another organism, and not in the table's order.

Genes (16): ADH4, APOB, APOC1, ASGR1, ASS1, C3, CPS1, CYP3A4, FGB, FYB2, GHR, GLUL, HPX, PLG, TENM2, TFR2
Column: 41586_2024_7465_MOESM3_ESM.pdf-2-Hepatocytes

Genes (11): BICC1, CFTR, CTNND2, IFT27, KRT19, KRT7, MUC1, MUC6, PKHD1, SOX9, SPP1
Column: 41586_2024_7465_MOESM3_ESM.pdf-2-Cholangiocytes

Genes (7): ADAMTS2, ADAMTSL1, ADAMTSL2, CCBE1, COL3A1, DCN, PTH1R
Column: 41586_2024_7465_MOESM3_ESM.pdf-2-Stellate_cells

Genes (8): FCN2, FCN3, FLT1, KDR, OIT3, PTPRB, STAB2, TEK
Column: 41586_2024_7465_MOESM3_ESM.pdf-2-Endothelial

Genes (6): BCL11B, CD247, CD96, IL7R, PTPRC, THEMIS
Column: 41586_2024_7465_MOESM3_ESM.pdf-2-Lymphocytes

Genes (6): CD163, CD5L, GAS7, MARCO, MSR1, NDST3
Column: 41586_2024_7465_MOESM3_ESM.pdf-2-Macrophages

Genes (5): ALB, CYP3A4, HNF4A, KRT19, SOX9
Column: 41586_2024_7465_MOESM10_ESM.xlsx-Extended_data_Figure_10a-Unnamed_0; 41586_2024_7465_MOESM10_ESM.xlsx-Extended_data_Figure_10c-Unnamed_0; 41586_2024_7465_MOESM10_ESM.xlsx-Extended_data_Figure_10d-Unnamed_1

Genes (5): ALB, CYP3A4, HNF4A, KRT7, SOX9
Column: 41586_2024_7465_MOESM10_ESM.xlsx-Extended_data_Figure_10b-Unnamed_0

Paper: PMC11153150
